Paper: PMC12705184
Gene lists read by software from the paper's tables and supplementary files (Rummagene). Names were converted to human gene symbols, whatever the organism studied; row order is not kept.

Column: aging-17-11-202953-s002.xlsx-Sheet1-Supplementary_Table_1_The_top_100_genes_used_for_the_pathway_annotation; aging-17-11-202953-s003.xlsx-Sheet1-Supplementary_Table_2_Differential_analyses_results_of_the_top_100_immune_genes_between_low-_and_high-risk_HCC_subtypes_in_the_TCGA_cohort
Genes (100): TK1 RHOF MAP4K4 VEGFC ITGA6 LOXL2 PLEK2 RRM2 PAICS HMMR TACC3 SMOX FOSL1 SFTPB SMS ADM SHC1 FOXM1 RGS20 APOL1 CTSL PSMD2 FUT4 CDC25C CCNB1 PXN PKP2 ANGPTL4 GNG7 LINGO2 VDAC1 EXO1 CENPE PLK1 TNFRSF1A EIF4G1 TNS4 SLC16A1 LYAR CCNB2 ANP32B PKM MYO1E NDC80 PBK PMEPA1 KIF18A DEPDC1 STAP1 NEIL3 TPX2 CHEK1 KRT8 KRT6C CYP17A1 TGIF1 CENPF XRCC6 SHCBP1 PABPC1 DLGAP5 PRC1 KRT6A KYNU CDK1 HMGA1 LAMC1 PGAM1 KIF14 JAG1 EHBP1 WDHD1 SLC2A1 AKAP12 KRT6B ASPM XCR1 TEAD4 LPGAT1 CDKN3 CACNA2D2 ERLIN1 SPC25 FLNC ECT2 KIF4A MKI67 NEK2 FCRL1 HJURP LAMB1 TPI1 LAMC2 KIF23 CEP55 PFKP OIP5 H2AZ1 CCNA2 KIF11
